Paper: PMC4494911
Gene lists read by software from the paper's tables and supplementary files (Rummagene). Names were converted to human gene symbols, whatever the organism studied; row order is not kept.

Column: oncotarget-06-11882-s001.pdf-1-Target_gene
Caption: a time- and oxygen concentration-dependent manner, demonstrating robust activation of hypoxia signaling (Fig. 2, **Fig. S1**)
Genes (10): MMP2, MMP9, SNAI2, VEGFA, ACTB, TWIST1, SNAI1, EDN1, SLC2A1, EPO
